Gene lists read by software from the paper's tables and supplementary files (Rummagene). Names were converted to human gene symbols, whatever the organism studied; row order is not kept.

Genes (10): CASP6 CD9 EIF4EBP1 GAPDH LIPA MFGE8 MSI2 PSAP RICTOR RPL28
Column: mmc1.xlsx-Table_S1-Table_S1_Details_of_the_antibodies_used_for_immunofluorescence_and_western_blotting
Caption: Supplemental Tables S1–S11

Paper: PMC8250459
